Paper: PMC8170315
Gene lists read by software from the paper's tables and supplementary files (Rummagene). Names were converted to human gene symbols, whatever the organism studied; row order is not kept.

Column: Table_1.xlsx-Sheet1-Supplementary_TABLE_1_Genes_differentially_expressed_between_vital_statuses_of_melanoma_from_TCGA_data
Caption: the differentially expressed genes between different vital statuses (P-value < 0.01, fold change ≥2, **Supplementary Table 1**)  Click here for additional data file
Genes (258): CXCL11, HEYL, RTP5, FCRL6, IRF1, ELK4, NYNRIN, UBD, HLA-B, CD74, PTK2B, EP400, XPO5, PRRC2C, LAG3, FCN3, ADGRG5, KDM5B, IFITM1, MED10, TIGIT, ZNF831, NFATC3, TRIM69, RAB4B, HSH2D, ANKRD52, BLTP2, XCL1, CREBBP, GZMB, KIR2DL4, IRF9, ACACA, PSMB8, LIME1, COX17, HLA-DQB2, IFNG, SP140, EBF2, MVP, STX4, APOL1, IGFLR1, ASCL2, IL27, MACF1, RUFY4, GTF3C4, TNFRSF17, IL21R, GCH1, JSRP1, GRIPAP1, POMK, CD3E, GBP5, CD69, PSMB10, CCL8, PSMB9, HLA-DRB5, LIF, GBP4, NCF4, EAF2, HUWE1, HLA-G, ASPHD1, GPR171, SLA2, S1PR4, NFKBIA, CXCR6, PPP1R15A, IBA57, SOX4, KLHDC7B, KCNN4, ADAMTS12, AVPR1A, PRF1, IL15, KIR3DL2, YLPM1, POLR1A, RDH5, IFI27, TNFRSF18, ABTB1, EGR3, ANKRD22, PGGHG, ZNF462, NKG7, CD72, CS, HLA-DPA1, ADCYAP1R1, IL12RB1, PLAAT4, HLA-F, ALKBH6, SMAD9, GBA3, PCED1B, STAC3, ETV7, RELL2, SCAMP5, ICOS, PIM2, CD8B, CXCL13, ICAM1, RASSF7, PIK3R2, CORO1A, FCRL5, BLTP3A, NOTCH2, HLA-DPB1, TVP23A, ARID5A, SIRPG, CCDC12, CD247, PARP12, SEPTIN1, DCAF7, HLA-E, SLC66A3, GPR18, GNL3L, ATF7, HLA-DMA, ZNF445, CCL5, FLVCR1, XIRP1, STAT1, RREB1, PCDH19, PDZD8, PIN4, CD3D, PSME1, NUGGC, NLRC5, SECTM1, GBP1, RHOH, TNF, PSTPIP1, ABCC9, ZC3HAV1L, SLAMF7, ZNF394, KLRD1, TTC24, TNFRSF6B, DHX9, PDCD1, SOCS7, HAPLN3, ACAP1, CDKL5, CXCR3, FUT7, HLA-DQB1, BICDL1, RNF114, DOK1, ZBED2, TYMP, TARP, MZB1, MTCL2, CXCL9, ADAMDEC1, FBXO6, HEATR9, CTSW, B2M, FUOM, NSD1, TRAT1, PSMA3, ZC3H12A, CARMIL2, IL18, PRRC2B, CXCL10, PATL2, TBX21, ISG20, SMTNL1, HLA-DQA2, NUB1, REC8, DCLK3, IL18RAP, EFHD2, SS18L2, FGD1, HLA-DRA, CD7, GBP2, FGF1, CD8A, IFI35, CIITA, CST7, CR1L, FASLG, FAT4, GCN1, KIF19, GNLY, HLA-DRB1, CD27, HLA-DOB, BST2, HLA-DMB, CLEC4E, CCDC88B, PTPN14, ZRSR2, SOCS1, CRYBA4, CCL4L1, PTPRCAP, NLRP6, CIMAP1B, APOL2, NFKBID, CD2, HLA-C, TBC1D10C, GZMA, SLAMF6, GMFG, ANKRD17, SIT1, XCL2, SH2D1A, PSME2, ATF7IP, KLRK1, ZBP1, CHD4, IL18BP, GZMH, VAMP5, JAKMIP1, CCL4, CFB
